Paper: PMC6008050
Source: Rummagene, which extracts columns of genes from supplementary tables. Genes are given as human symbols even where the study used another organism, and not in the table's order.

Column: elife-36979.nxml--Gene_protein_names
Caption: gene correspondence of dynein heavy chains among zebrafish, human, and Chlamydomonas are summarized in **Table 1**  Correspondence of DNAH genes/proteins among zebrafish, human, and ChlamydomonasHumanDNAH9DNAH11DNAH17DNAH5DNAH8Dnah10DNAH2Dnah3DNAH7DNAH12DNAH1DNAH6
Genes (10): DNAH17, DNAH2, DNAH7, DNAH12, DNAH1, DNAH6, DNAH11, DNAH8, DNAH9, DNAH5
